Paper: PMC11917190
Source: Rummagene, which extracts columns of genes from supplementary tables. Genes are given as human symbols even where the study used another organism, and not in the table's order.

Column: GCC-64-e70041-s004.xlsx-gained_pCRE_annotation-Gene
Genes (5): PDE10A PRR18 RPS6KA2 SFT2D1 TBXT

Column: GCC-64-e70041-s004.xlsx-lost_pCRE_annotations-Gene
Genes (6): MPC1 PDE10A PRR18 RPS6KA2 SFT2D1 TBXT

Column: GCC-64-e70041-s006.xlsx-Motif_TomTom_search-Name
Genes (29): ATF4 BACH1 BACH2 CEBPG CREB1 DUX4 FOSL2 FOXH1 FOXJ2 FOXJ3 FOXK1 FOXO3 FOXO4 FOXP1 FOXP2 FOXQ1 JUN MAF MAFB MAFF MAFG MAFK NFE2 PDX1 TNC ZNF134 ZNF214 ZNF549 ZNF563
